Paper: PMC12859193
Source: Rummagene, which extracts columns of genes from supplementary tables. Genes are given as human symbols even where the study used another organism, and not in the table's order.

Column: main.nxml-Table_3-Gene
Genes (8): ATM, BRCA1, BRCA2, MLH1, MSH2, MSH6, MUTYH, TP53

Column: mmc1.xlsx-Sheet1-Supplementary_Table_1_List_of_1_266_DDR_PVs_shared_between_modern_and_ancient_humans
Genes (73): ATM, ATR, BARD1, BLM, BRCA1, BRCA2, BRIP1, CHEK2, DCLRE1C, DDB2, DNA2, ERCC1, ERCC2, ERCC3, ERCC4, ERCC5, ERCC6, ERCC8, FAN1, FANCA, FANCC, FANCD2, FANCE, FANCF, FANCG, FANCI, FANCL, FANCM, GTF2H5, LIG1, LIG3, LIG4, MCM2, MCM4, MCM5, MCM7, MLH1, MRE11, MSH2, MSH3, MSH6, MUTYH, NBN, NHEJ1, NTHL1, PALB2, PMS2, POLD1, POLH, RAD50, RAD51, RAD51B, RAD51C, RAD51D, RAD54L, RBBP8, RNASEH1, RNASEH2A, RNASEH2B, RNASEH2C, SLX4, SSBP1, TELO2, TOP3A, TP53, UBE2T, UIMC1, UNG, XPA, XPC, XRCC1, XRCC2, XRCC4
